Paper: PMC6065423
Source: Rummagene, which extracts columns of genes from supplementary tables. Genes are given as human symbols even where the study used another organism, and not in the table's order.

Column: 41598_2018_29599_MOESM5_ESM.xlsx-Sheet1-Unnamed_0
Caption: do not play a major role in HPV− mutagenesis (Fig. 4D and Supplementary Figure **S4**)  Table S4
Genes (7): APOBEC2, APOBEC3A, APOBEC3B, APOBEC3C, APOBEC3D, APOBEC3F, APOBEC3G

Column: 41598_2018_29599_MOESM4_ESM.xlsx-NRDinFAgenes_annot-GENE
Caption: or uncertain pathogenicity, and 7 benign/likely benign according to ClinVar clinical significance22 (Supplementary Table **S3**)  Table S3
Genes (11): BRCA1, BRCA2, BRIP1, FANCA, FANCD2, FANCE, FANCF, FANCI, FANCM, PALB2, SLX4

Column: 41598_2018_29599_MOESM3_ESM.xlsx-validRNAnrdVar_withTCGAannot_cl-Gene
Caption: carrying an identified RNA NRD variant also carry a TCGA somatic mutation (Supplementary Table **S2**)  Table S2
Genes (53): ALPK1, APOBEC3F, ARAP3, ATF6B, BRCA1, BRCA2, BRIP1, CASP8, CDKN2A, CGN, CIMAP1B, CNNM3, COL7A1, DMXL1, DNPEP, EPN3, FANCA, FANCD2, FANCE, FANCF, FANCI, FANCM, FAT1, FBXW7, HASPIN, HLA-B, HRAS, IDH1, IL17RC, ITSN2, KMT2D, MACF1, MAP3K1, NLRP1, NOTCH1, NOTCH2, NSD1, PALB2, PIK3CA, PRIM2, RAD51B, RAET1L, RTEL1, SCAF1, SMC1B, SYNJ2, TBC1D9B, TERT, TET2, TGFBR2, TP53, TTLL12, UBE3B

Column: 41598_2018_29599_MOESM6_ESM.xlsx-72PanelGenes_TargetedSequencing-Gene_symbol
Caption: the following order: FA, APOBEC, Epigenetic regulators, cancer-related and TCGA HN genes (Supplementary Table **S5**)  Table S5
Genes (71): AJUBA, ALPK1, APOBEC3A, APOBEC3C, APOBEC3D, APOBEC3F, APOBEC3G, APOBEC3H, ARAP3, ATF6B, BRCA1, BRCA2, BRIP1, CASP8, CDKN2A, CGN, CIMAP1B, CNNM3, COL7A1, DMXL1, DNPEP, EPN3, FANCA, FANCB, FANCC, FANCD2, FANCE, FANCF, FANCG, FANCI, FANCL, FANCM, FAT1, FBXW7, HASPIN, HLA-A, HLA-B, HRAS, IDH1, IDH2, IFITM1, IL17RC, ITSN2, KMT2D, MACF1, MAP3K1, NLRP1, NOTCH1, NOTCH2, NSD1, PALB2, PIK3CA, POLR3K, PRIM2, RAD51B, RAET1L, RTEL1, S100A11, SCAF1, SEC22B, SMC1B, SPRR2B, SYNJ2, TBC1D9B, TERT, TET2, TGFBR2, TP53, TSEN54, TTLL12, UBE3B

Column: 41598_2018_29599_MOESM2_ESM.xlsx-RNAnrdVarInOncoTSG_validByTCGA-Unnamed_3
Caption: and 27 of them also carried ≥1 TCGA somatic mutations (Table 2, Supplementary Table **S1**)  Table S1
Genes (91): ABL1, ABL2, AFF1, AFF4, AKAP9, AKT2, APOBEC3B, ARNT, ATIC, BCL9, BCORL1, BCR, BRD3, BRD4, CACNA1D, CARD11, CARS1, CBLC, CHD4, COL1A1, CREB1, CREBBP, CSF3R, DAXX, DDIT3, DEK, EIF3E, ELL, EP300, ERBB2, ERBB3, ERG, ETV6, EZR, FES, FGFR2, FGFR3, FOXA1, FOXP1, HIF1A, HOXC13, HRAS, IDH1, IKBKB, IL6ST, JAK1, JAK3, KAT6A, KAT6B, KDM5A, KLF4, KMT2D, LEF1, MAML2, MAP3K1, MAPK1, MDM2, MDM4, MECOM, MET, MN1, MSI2, MTOR, MYC, MYCN, MYH9, NCOA2, NCOA4, NF1, NFE2L2, NFKB2, NOTCH1, NOTCH2, NRG1, NT5C2, NUP214, NUP98, PIK3CA, PLCG1, PML, RAC1, REL, RET, RUNX1, STAT3, TBX3, TP53, TRIM24, TRRAP, USP8, WAS
